Source: Rummagene, which extracts columns of genes from supplementary tables. Genes are given as human symbols even where the study used another organism, and not in the table's order.

Genes (7): CASP7, CASP3, CASP8, CASP10, CASP2, CASP6, CASP9
Column: ijbsv10p1072.nxml--Specific_caspases
Caption: in apoptotic cell death and plays a critical role in directing autophagy-apoptosis crosstalk (Table **1**)  Summary of current evidences concerning the molecular basis of caspase-mediated autophagy-apoptosis crosstalkcaspase-8caspase-9caspase-10caspase-2caspase-3caspase-6caspase-7

Paper: PMC4183927
